Paper: PMC6107126
Source: Rummagene, which extracts columns of genes from supplementary tables. Genes are given as human symbols even where the study used another organism, and not in the table's order.

Column: pone.0198055.s007.xlsx-miRNA-mRNA_network-Gene; pone.0198055.s007.xlsx-miRNA-mRNA-TF_network-Gene
Caption: miRNAs, and 16 mRNAs; the results are presented in Table 4, Fig 5 and **S2 File**  PPI analysis dataset.(XLSX)  Click here for additional data file
Genes (143): ETV5 GCNT1 TGFBR1 PDE4D MBNL2 ASPH PPM1L MGAT4A DIAPH1 FBXO32 HLF ZDHHC23 OSBPL6 TSPAN18 GREB1 LDLR KLHL23 CYTH3 PTPN14 SV2B SLC6A6 FRMD6 ITGB8 FAS DLG4 DKK3 RAB39B NSG1 TFRC AMOTL1 MLLT10 ADD3 PDLIM5 TENT5C SKIL TP53INP1 NR3C1 RASSF3 RELN TENM1 HOXD10 ZNF10 ERGIC1 CDK19 NTN4 FLT1 GUCY1A1 PHF12 SEMA6D MACIR ANKRD29 CHD9 PPP1R9A MCC SH3RF3 IRS2 GNPTAB PIK3R1 PAPPA KCNJ2 ACSL4 B3GNT2 RPL15 FARP1 RBMS3 GCNT2 RORA PSIP1 TRERF1 PARM1 BCL2L11 AMT MAP4K4 HIP1 BAMBI LPGAT1 COL13A1 BASP1 CHST11 ARHGEF38 KLK10 EDEM3 STOX2 TGFB2 PSD3 FRAS1 RBMS2 LSAMP SAMD12 GJA1 ELF4 CPM OCLN PPM1E ENTPD5 SIK1 EGFR SALL3 EPB41L4B DCUN1D1 ABRACL SIM2 BNC2 PPARGC1A CDK9 SULF1 LPIN1 EPHA5 RRM2 AFF3 NIPA1 ZNF711 USP31 VEGFA GOSR1 SOS2 MCOLN2 IL6R NRG1 SPATA2 COL4A6 PKNOX2 HEYL PTEN SMOC2 QKI TRPS1 RND3 FOXQ1 ROBO1 YPEL1 ANP32E SMCR8 PALD1 NEDD9 CAMK2D KIT IRF1 TCF7L1 MYO6 CRISPLD2 CNKSR2 SCN4B

Column: pone.0198055.s007.xlsx-miRNA-mRNA-TF_network-node1
Caption: miRNAs, and 16 mRNAs; the results are presented in Table 4, Fig 5 and **S2 File**  PPI analysis dataset.(XLSX)  Click here for additional data file
Genes (54): PSIP1 ASPH PIK3R1 SMCR8 CAMK2D FAS RELN B3GNT2 COL4A6 CHD9 PPARGC1A RRM2 DIAPH1 DLG4 IRF1 LDLR FBXO32 MYO6 VEGFA CNKSR2 BAMBI MAP4K4 ROBO1 PDE4D TGFB2 MCOLN2 TRERF1 GJA1 FLT1 PDLIM5 SCN4B PPM1E BCL2L11 GUCY1A1 CDK9 HIP1 IL6R CDK19 KIT EGFR COL13A1 NRG1 IRS2 PPP1R9A PAPPA TENM1 PTEN OCLN ETV5 TFRC TCF7L1 TGFBR1 RBMS3 PPM1L

Column: pone.0198055.s007.xlsx-miRNA-mRNA-TF_network-node2
Caption: miRNAs, and 16 mRNAs; the results are presented in Table 4, Fig 5 and **S2 File**  PPI analysis dataset.(XLSX)  Click here for additional data file
Genes (49): OCLN KIT MAP4K4 FAS NRG1 CNKSR2 RORA GCNT2 LPIN1 SULF1 IL6R RRM2 SCN4B EPHA5 SKIL HIP1 AFF3 HLF RBMS2 TGFBR1 GJA1 CAMK2D ENTPD5 PTEN COL4A6 EGFR RAB39B ANP32E PPARGC1A ADD3 ITGB8 VEGFA DLG4 SOS2 SAMD12 RND3 IRF1 KCNJ2 PDE4D CDK9 TENT5C FRAS1 FLT1 PHF12 TGFB2 NR3C1 FRMD6 PIK3R1 TFRC
